Paper: PMC3765921
Source: Rummagene, which extracts columns of genes from supplementary tables. Genes are given as human symbols even where the study used another organism, and not in the table's order.

Column: 1471-2407-13-387.nxml--Gene
Caption: validate the results of microarray analyses, we considered 52 samples measured with qPCR, whose 3**4**  qPCR expression values for the selected 15 genesABBA1APODARXCXCL14FOSBFOXG1GPR17LHX2NRXN2PTGD2SSDC3SNX22SPOCK1TIMP4ZFHX4
Genes (49): AGAP4 ALK AMMECR1 ANKRD10 APOD ARRB1 ARX ATP6V0E1 ATXN3 BICD1 C1QL1 CAPN3 CCN1 CD24 CHAD CNIH3 COCH COG5 CREB5 CX3CR1 CXCL14 ENC1 EPHX1 F2RL1 FBXL3 FNDC1 FOS FOXG1 FZD7 GADD45B GNL3L GRK3 GUCY1A1 HINT3 HS3ST3B1 ID4 IRX2 KRIT1 LHX2 MBP MICAL2 MTSS2 NAIP NCOA3 NEFL NR2E1 PCLAF RBM15 TRMT13

Column: 1471-2407-13-387.nxml--Gene_1
Genes (49): ADRB1 ALDOC ANKRD22 ATM CCDC91 CCNL1 CLEC4A COL9A2 ENPP2 FAM107B FAM89A FRMD4A GALNT13 GAS7 GPR17 LTN1 NEXMIF NRGN PAX3 PCDH8 PCDHB16 PCNX1 PDGFRA PKIB PPM1E PPP1R9A RARRES1 RASGRP1 RCOR1 RGS4 RRM2 SDC3 SHROOM3 SLC35A3 SMN1 SMOC1 SNX21 SOX10 STMN2 STXBP6 SUSD5 TIMP4 TMTC4 TNFAIP6 TRPM3 U2AF1 ZFHX4 ZFP36 ZNF207

Column: 1471-2407-13-387.nxml--Gene_2
Genes (47): ACER3 ADARB1 ASCL1 AZGP1 CAMK2N1 CAMKK2 CDK13 COL22A1 ERAP2 ERMN F11R FZD8 GPNMB GRIA4 KLHDC8A LCAT LMO2 LRRFIP1 LYZ MAN2A1 NANOG NEFH NEFM NHSL1 NOP53 NOS1 NR4A1 OLFM2 OPA1 PKP4 PLEKHA2 PLK2 PMP2 POLR2J2 POSTN PPP1CB PPP2R5C PSD3 RPS11 SPAG9 SPATA18 SPOCK1 STON2 TMEM158 TSPAN5 WIF1 ZC3H7A

Column: 1471-2407-13-387.nxml--Gene_3
Genes (48): ADGRV1 AKAP11 CCL4 CRYAB CUL2 CXCL8 DOCK9 EPHA5 FAM149A FCF1 FNDC3B FOSB GFAP GGNBP2 GPBP1L1 GRM3 KDM2A LCMT2 MAP4K4 MCTP1 N4BP2 NUCKS1 PGM2L1 PLA2G2A PTPN5 PTPRC RAB27B RAP1GAP2 RHOB RORB RPL37A S100A1 SCG2 SEZ6L SHC4 SLC10A4 SLC60A2 SNRPN SOX4 SPRN SST STMN4 TMEM132E TOB1 TYMS VAMP1 ZNF226 ZNF423

Column: 1471-2407-13-387.nxml--Gene_4
Genes (9): CCAR2 CUL4A KRAS MNDA NRXN2 PMEPA1 PTGR1 VSNL1 ZNF112

Column: 1471-2407-13-387.nxml--Gene_name
Genes (14): APOD ARX CXCL14 FOSB FOXG1 GPR17 LHX2 MTSS2 NRXN2 SDC3 SNX22 SPOCK1 TIMP4 ZFHX4

Column: 1471-2407-13-387-S2.xls-Foglio1-Additional_file_2_qPCR_systems
Caption: same criteria for the case selection, we chose an additional set of patients (dataset **2**)  Additional file 2qPCR systems. Primers sequences and the amplification conditions of the 15 selected genes validated by qPCR, including 3 genes used as the endogenous control for each tumour specimen  Click here for file
Genes (13): APOD ARX CXCL14 FOSB FOXG1 GPR17 LHX2 MTSS2 NRXN2 SDC3 SNX22 SPOCK1 TIMP4

Column: 1471-2407-13-387-S3.xls-Foglio1-Unnamed_1
Caption: of genome-wide expression patterns on 40 paediatric LGGs, including 17 arising in infratentorial and 2**3**  Additional file 3Selected probe-sets by l1l2 for LGG related to the site of lesion. List of 331 probe-sets selected by the l1l2 procedure for LGG related to the site of lesion (infratentorial versus supratentorial). For each probe-set we report the corresponding Gene ID and its frequency score (f.s.)  Click here for file
Genes (31): AGAP4 ALK ARX CAPN3 CCNL1 CD24 CXCL14 F2RL1 FZD7 GADD45B GNL3L GPATCH2L GRK3 GUCY1A1 LRIF1 NAIP NR2E1 NREP NRGN PCDH8 PCDHB16 PCLAF PCNX1 PKIB PPM1E PPP1R9A RCOR1 SOX10 STMN2 TIMP4 U2AF1

Column: 1471-2407-13-387-S3.xls-Foglio1-Unnamed_4
Genes (35): AMMECR1 APOD ARRB1 ATXN3 BICD1 C1QL1 C6orf62 CNIH3 COG5 CREB5 CXCL14 FNDC1 FOS FOXG1 HINT3 ID4 IRX2 KRIT1 LHX2 MBP NEFL RASGRP1 RBM15 SDC3 SHROOM3 SLC35A3 SLF2 SMN1 SNX21 STXBP6 TMTC4 TNFAIP6 TRPM3 ZFHX4 ZFP36

Column: 1471-2407-13-387-S3.xls-Foglio1-Unnamed_7
Genes (31): ANKRD10 ATP6V0E1 CCN1 CD24 CHAD CLEC4A COCH CX3CR1 ENC1 EPHX1 FBXL3 FRMD4A GPR17 HS3ST3B1 LTN1 MICAL2 MTSS2 NCOA3 NEXMIF NOS1 PAX3 PDGFRA RARRES1 RGS4 RRM2 SMN1 SMOC1 SUSD5 TMEM158 TRMT13 ZNF207

Column: 1471-2407-13-387-S3.xls-Foglio1-Unnamed_10
Genes (36): ADRB1 ALDOC ANKRD22 ATM CAMKK2 CCDC91 COL9A2 DRAXIN ENPP2 ERAP2 ERMN FAM107B FAM89A GADD45B GALNT13 GAS7 GPNMB KLHDC8A MAN2A1 NANOG NEFH NHSL1 NR4A1 PKP4 PLK2 POSTN PSD3 RGS4 RPS11 SPAG9 SPATA18 SPOCK1 STON2 TSPAN5 ZC3H7A ZFHX4

Column: 1471-2407-13-387-S3.xls-Foglio1-Unnamed_13
Genes (37): ACER3 ADARB1 ASCL1 AZGP1 BICD1 CAMK2N1 CD24 CDK13 COL22A1 F11R GADD45B GPR17 GRIA4 IL1B KLHDC8A LMO2 LRRFIP1 LYZ NEFM NOP53 OLFM2 OPA1 PLEKHA2 PMP2 POLR2J3 PPP2R5C PTGDS RARRES1 RHOB RORB SCG2 SLC10A4 SMOC1 SNRPN SOX4 TOB1 WIF1

Column: 1471-2407-13-387-S3.xls-Foglio1-Unnamed_16
Genes (30): ADGRV1 AKAP11 C15orf40 CA12 CRYAB DOCK9 FCF1 FNDC3B FOSB FZD8 GFAP GRM3 LCAT LRRC37A2 MAP4K4 N4BP2 NUCKS1 OBI1 PGM2L1 PPP1CB PTGDS PTPRC RAB27B RPL37A SHC4 SLC60A2 SPRN SST VAMP1 ZNF226

Column: 1471-2407-13-387-S3.xls-Foglio1-Unnamed_19
Genes (28): CCAR2 CCL4 CUL2 CUL4A CXCL8 EPHA5 GGNBP2 GPBP1L1 KDM2A KRAS LCMT2 MCTP1 MNDA NRXN2 PLA2G2A PMEPA1 PTGR1 PTPN5 RAP1GAP2 S100A1 SEZ6L SRRM2 STMN4 TMEM132E TYMS VSNL1 ZNF112 ZNF423

Column: 1471-2407-13-387-S6.xls-Foglio1-Unnamed_1
Caption: of 103 highly discriminative probe-sets corresponding to 70 genes as shown in Additional file **6**  Additional file 6Supratentorial tumours: mixed glial-neuronal tumours vs. PAs, selected probe-sets by the l1l2. List of 103 probe-sets selected by the l1l2 procedure. For each probe-set we report the corresponding Gene ID and its frequency score (f.s.)  Click here for file
Genes (24): ASCL1 BRINP3 COL1A1 COL1A2 COL3A1 COL5A1 COL6A2 COL6A3 CRH CXCL12 CYP1B1 DLK1 FZD7 GPC5 IGL L1CAM LTBP2 LUM NEFH OGN PNOC RGS4 SEMA3E STMN2

Column: 1471-2407-13-387-S6.xls-Foglio1-Unnamed_4
Genes (38): ASS1 BBLN C1QC CADM2 CALB1 CCL5 COL1A1 COL3A1 DCLK1 DKK1 DLX1 DLX2 DYNC1I1 ELAVL2 FHL2 FNDC1 GALNT17 GLT8D2 HBA2 IGFBP6 ISLR ITGA8 KCNJ16 KLHL29 LHX2 LZTS1 MICAL2 NPTX2 PAPPA PHLDA2 POSTN S100A8 SLC10A4 SPON2 STMN2 TAGLN TMEM200A UGT8

Column: 1471-2407-13-387-S6.xls-Foglio1-Unnamed_7
Genes (11): BBLN BCHE CD24 CPLX1 DIO2 GALNT16 HBA1 ITIH2 PARM1 PCOLCE PDLIM4

Column: 1471-2407-13-387-S5.xls-Foglio1-Unnamed_1
Caption: of 136 highly discriminative probe-sets corresponding to 82 genes was selected (see Additional file **5**)  Additional file 5Pilocytic Astrocytomas - infratentorial vs supratentorial, selected probe-sets by the l1l2 for PA related to the site of lesion. List of 136 probe-sets selected by l1l2 for infratentorial vs supratentorial PAs. For each probe-set we report the Gene ID and its frequency score (f.s.). Genes reported in bold are those specific to PA histotype as a group  Click here for file
Genes (32): APOD ARX ATP6V0E1 CXCL14 EPHX1 FOXG1 GPC5 ID4 IGL LHX2 MTSS2 NEFL NEXMIF NR2E1 OBI1 PCDH8 PCNX1 PPP1R9A PTGDS RBM15 RBM25 S100A8 SEZ6L SMOC1 STXBP6 SUSD5 SYN2 TGFB1 TIMP4 TNFAIP6 ZFHX4 ZNF112

Column: 1471-2407-13-387-S5.xls-Foglio1-Unnamed_4
Genes (29): ALK ANO3 APLNR CCN1 CCNL1 CD74 ENC1 GABRA2 GADD45B KIAA0232 KRIT1 LTN1 MBP MYT1L PCDHB16 PDLIM4 PKP4 PMP2 PSD3 PTGDS RAB27B RPL37A RPS11 SDC3 SLC60A1 SPAG9 TMTC4 ZC3H7A ZNF682

Column: 1471-2407-13-387-S5.xls-Foglio1-Unnamed_7
Genes (22): ACER3 ADARB1 BEND6 BICD1 C1QL1 CCL4 CRYAB FAM107B GRK3 GUCY1A1 IRX2 KCTD4 LCMT2 NCOA3 NEFM PTGDS RCOR1 SEMA6A SHROOM3 SMN1 TRMT13 WIF1
